Paper: PMC13670615
Source: Rummagene, which extracts columns of genes from supplementary tables. Genes are given as human symbols even where the study used another organism, and not in the table's order.

Column: 13059_2026_4293_MOESM2_ESM.xlsx-S4-Unnamed_2
Genes (337): NKX6-1 FANCD2 MR1 EML6 KIF21A TJP2 HTR3C SNRNP25 NDE1 ODF2L MRPL38 SPG11 SCYL3 CUBN ATP2B4 NEK1 PCIF1 SIK2 FZD6 FKBP15 PECAM1 TENM4 MLLT10 USP42 METTL14 LAMC1 ZNF276 CH25H CEP162 ORAI3 LIPT2 DESI2 WASF1 TRAF3 ASXL1 ARHGAP36 RHOT1 EPS8L3 TUBB2B CD300LB TDRD5 DEPDC5 TMCC1 LCP1 CD58 ELK1 ASTE1 ASB1 GTF2A2 C6orf47 ARHGEF19 ZBTB40 SEL1L3 TBC1D8 NANOS3 NCOA4 LRRC30 ZC3H6 IBTK PTPN21 C15orf40 CFAP77 ZFHX4 SLC34A2 UVSSA CEP68 TANGO6 PDE12 HDAC3 PINK1 TAF6L HLCS SWAP70 WIPF1 AMBRA1 BCL9 RIPK3 PDXDC1 PLCH2 JAK3 CNTNAP5 BCKDK ENTR1 LONP2 PIGO ZFC3H1 FITM1 CRYBB3 GALNT12 DNAAF1 RNLS STK26 ABCA2 WIZ TRIM9 SIPA1L1 RNF224 LGALS3 WDR91 SRR SCLY CDC26 KLHL26 GBA3 RAD23A NUF2 SPTBN5 EPN3 TBC1D10B ZNF638 AEBP2 ABLIM3 UGT2A3 FUCA2 DDX3X ARHGAP27 SLC4A3 NDUFAF1 LPIN1 RAP1GDS1 TP63 MYO9B BUB1 ESR2 KLHL36 M1AP CNNM1 RMI1 USP34 PCMTD2 ADAM17 CASZ1 PRG4 TMUB1 ABHD15 FBXO46 ESPL1 SKI ACSF2 VPS13C KCNK7 TOMM40 MIA3 RAD51C TXLNA ZC3H18 APAF1 MIGA2 CUL9 RREB1 MARCHF7 SHISA7 HDHD2 CLINT1 DOK7 ZNF821 ATP2C1 SRSF10 ARFGEF3 PAOX PUDP COIL MAMDC4 PPP1R16B DENND4B TTN RPS19BP1 BAZ1A EFCAB10 LAMA1 RAPGEF5 SPHK2 ECE2 HSPG2 ZC3H4 ETV3 SOCS7 RPS6KB2 ZBTB45 GPR160 PLG GLMP ADAM12 TNRC6A TNPO1 PDF DHX58 DERL1 ARHGAP23 SOX5 IFT81 ELL2 SLC9A5 TMEM94 CDH15 ACTL7A DUSP10 CAPN2 TRIM35 PAPOLA CDH20 GUF1 TMEM267 MALRD1 BCORL1 KPNA2 ANKRD28 COMMD9 HP1BP3 NASP EIF6 SHC2 WNK3 MRPS15 TDRD6 USP54 SCYL1 CLCN7 ARK2C NEXMIF NCK2 CHD7 TTC19 FBXL5 IL16 CGN TMPRSS9 PHLDB1 WDR35 ZNF296 TSC1 HLA-DPB1 TRAPPC14 KIF2A THAP7 XRCC3 RRP36 SLC9A7 MARVELD2 DPH5 TMEM101 B3GNT8 TPP2 MICALL1 ARHGEF17 JTB SPMIP7 FIG4 SRA1 TAOK2 NPC1 BAG6 FRS2 BAHCC1 FASTKD4 VPS45 SHANK3 GP2 PLA2G6 LRRC14B CHRNA10 KIF13B TFE3 TTC34 TRIM63 STAB1 PTPRO BTLA FYRD1 PCNT LARP4B PATL1 REV1 RNF216 LGI3 GALNT11 SLC10A4 ERCC6 TJAP1 GPR137B ASAH2 RASSF9 PROB1 DLG5 EP300 SMG6 INO80B NCOA1 CACNA1I PSME2 MRPS28 CPEB4 KALRN MYOT SHARPIN HSD17B10 SFMBT2 TMED6 LMF1 ANKHD1 MEF2D PCNX3 STARD9 SLX4IP CNOT1 PLCB1 ARID4A ZBTB14 WDR73 CRYZL1 LHCGR BCL2L1 EGFL7 DHPS AIFM2 PUS3 DMBX1 SYNE1 CSRNP1 JMJD1C PEX12 MFN2 RCL1 CLTRN CHST6 WBP2 MARF1 RNF14 PRRC1 CBL STMND1 MAP3K13 TEC XPC PPHLN1 PCYOX1 ANAPC4

Column: 13059_2026_4293_MOESM2_ESM.xlsx-S12-Unnamed_2
Genes (117): ZPR1 IPCEF1 MYO1B OSBPL2 KIF23 SOX9 BMPR1B FBXL15 NR2F2 DAW1 DHRS3 CCDC69 SCHIP1 SULT4A1 HAO1 PIK3R3 CRABP1 PIK3R6 SERINC2 MTMR14 FZR1 PLPPR3 HEPACAM2 IRS2 AACS NR0B1 PLCH2 PFN2 ANK2 PHYH SCD PIK3R1 DOLPP1 BRWD3 NPHP4 PIK3CG ENPP7 ERBB4 SSR1 PTGS2 ALDH3A2 KRAS BCL6 FRMD6 DAAM2 KIT ERO1A ACBD3 ZRANB1 FBXO5 MICALL2 UBE2E1 UBE2H SLC9A1 SPOP MTSS1 BICD1 PRDX5 SPHK1 CSNK2A1 CDIPT DHCR7 TBXAS1 TYRP1 ABHD5 MICAL3 TLCD3B TUBB4A NEBL SPRY1 CNTLN PEX13 KRT14 TMX1 TTLL11 ITCH ACSF3 BTBD6 SLC16A1 ROCK2 GLA BCAS3 INPP4B C3 ANAPC1 SDCCAG8 INSIG2 DIO2 ZFYVE21 GNB4 TNIK GNG2 TRIM13 RXRA DPYSL3 KLHL20 PBX1 AHSA1 PLEK LDB3 ABR ARL2 CALD1 PIGO TH SPICE1 ERLEC1 FOXJ1 BDH2 GPC1 PLPPR1 FABP6 GBA3 PTGR3 PAK3 PTGES2 DNAJB6

Column: 13059_2026_4293_MOESM2_ESM.xlsx-S13-Unnamed_9
Genes (253): DLD PES1 FAM20A RETREG2 SV2A ARHGEF7 RGS6 UTP11 CBX5 TMC5 SENP1 EFHC1 PLA2G3 COLEC11 TAP2 SF3A2 UBTF RASGRP1 TMPRSS4 NKX6-2 PLAC8 CDC16 DENND2C IGF2 RPE65 SLC6A1 MRTO4 SLC25A4 LRIT1 GNL2 ACLY P3H2 ODF2 ECHDC2 GAD2 QPCT UNC45B PRPH2 P2RX2 SLC25A5 KCNJ3 THAP4 SOD2 DOCK5 EXOC3 ANKZF1 ARL6IP6 DDX55 MED23 SLC6A4 PCYT1A HSPBAP1 RAB30 LPIN1 HSD3B1 RIOK2 TAL1 CYB5D2 B4GALT3 SLC6A6 LMAN1 VSTM2L PIH1D1 DAPP1 PSMB10 SIRT1 MIS18A KIT UTP20 CTPS1 RPL19 ISL2 PPIB IRF3 CYP4F22 CCNT1 KRI1 DDX41 ALOX5 KCNJ16 ELAPOR2 PTTG1 CORO1A ATOH8 ARHGAP31 BCL7B RFX7 RGR KCNJ6 DEF6 KCNK5 IDUA ZBTB7C C19orf47 RAMP2 PDGFRB SHPK QPRT POLR3A WNT2B IKBKB LEO1 FKBP4 COMMD6 MYSM1 CPXM1 FAM3A PPEF1 BACE2 EVC2 SUGP1 CRLF1 LRRC4B EPG5 TC2N MTARC2 HEYL SMNDC1 BRIX1 CENPH FABP7 PPM1J DUSP2 EHD3 HDHD5 PSMC1 LAMP5 GDI1 SPPL3 CNDP2 GNL3L CYFIP2 IP6K1 TESC CPA1 ALAD SPIRE1 ERAP1 ATXN2L GPHRB TCAP PLCL2 F3 NEIL1 DDX19B GRIN2D PPWD1 GDE1 PPAN EMC7 MC2R AGAP2 TFAP2A KLF6 ZDHHC20 RAX DPP3 GABRB2 TAF4B TTC21B PLPP2 EDNRA AGPAT3 SLC17A8 KIF1A PARN COIL PI4K2B PHKG1 POU2F1 POC1A RTF2 TRIM25 TAF7 CAPNS1 CDC20B HSPA4 NEURL4 PRDX3 HNRNPH1 PWP1 MCCC2 BLK CABP7 EIF4G2 SH2B2 SCAMP3 CCNB2 DHX8 LRRC2 NECTIN1 EGFL7 FAM161B CRELD2 DDX23 UBQLN4 AK3 RPL13 MLNR MARCHF5 STARD3 ANO5 MARCHF7 PRKAA2 SCN4B NSFL1C TCERG1 LMNB2 JOSD1 GTF2H4 DHX37 SCARB2 NPTX2 ADAMTS13 ADAM8 MAF1 NR2F1 RBM39 TCEA1 POGLUT1 RLBP1 EIF3B EBNA1BP2 TMEM208 UBASH3B TDO2 OSGEP RNF6 DDX39A LGI1 NRBP2 DBNL TBP TYSND1 DCPH1 POLI USP18 CTSF HEPACAM2 PCBP4 NMD3 APBB1 C9orf78 EFEMP1 PRPF3 TERF1 SLC41A3 RIC8B OBI1 PHKA2 UBE2Z OPTN AMPD3
